Paper: PMC6563330
Source: Rummagene, which extracts columns of genes from supplementary tables. Genes are given as human symbols even where the study used another organism, and not in the table's order.

Column: NIHMS1508495-supplement-Data_Set_4.xlsx-Supplementary_Table_2-Unnamed_3
Caption: short tandem repeat (STR) profiling at the M.D. Anderson CCSG-Characterized Cell Line Core (see **Supplementary Data 4**)
Genes (236): PTEN, CASP3, CDKN1A, TSC2, RELA, BCL2A1, CDH3, CCNB1, MAPK3, CCND1, CASP7, EEF2, CHEK2, STAT5A, CCND3, BAX, PDGFRB, TP53BP1, ERRFI1, GAPDH, MAPT, YWHAZ, KDR, BRD4, LRP6, ELK1, HSPA5, MSH6, ERCC1, PARK7, ITGA2, IGFBP2, PAX8, MAPK9, NDRG1, CDKN1B, BCL2, TUFM, VIM, L1CAM, MIF, INSR, COG3, PLK1, GCLM, VTCN1, YWHAB, PTK2, PDPK1, MDM2, PDCD4, CASP8, DIABLO, H2AX, POU5F1, RPS6, MTOR, JUN, EEF2K, GATA3, SOD1, IRF1, PMS2, FASN, ATM, RAD51, RBM15, COL6A1, DUSP4, CREB1, INPP4B, WEE1, ERCC4, TWIST2, BECN1, BIRC3, NOTCH1, CLDN7, MYC, MYH11, CTNNB1, ESR1, E2F1, LCK, EIF4G1, JAK2, PRKCD, TGM2, UBAC1, TYRO3, XPA, HSPA1A, SLC1A5, SRC, SMAD3, WIPI2, NOTCH3, RICTOR, MKNK1, RB1, RPA2, SOD2, VDAC1, NRG1, FOXO3, TRIM25, PRKAR1A, GLS, ACTB, ACACA, ATR, MET, PECAM1, PTGS2, ARAF, NRAS, EGFR, RPS6KB1, CAV1, YWHAE, ENY2, ADAR, PXN, STMN1, SNAI1, PIK3R1, CDC25C, ULK1, FOSL1, AR, GYS1, FOXM1, PTPN11, GAB2, SMAD4, GLUD1, BABAM1, SCD, ERBB3, YBX1, TFRC, MYH9, RAD50, G6PD, TSC1, MYT1, SDHA, CHEK1, BCL2L11, BAP1, SERPINE1, STAT3, ETS1, PEA15, PAK4, HSBP1, TFAM, EIF4EBP1, XBP1, KIT, SHC1, ATG7, NF2, PPIF, PAK1, BAK1, IRS1, PARP1, CDK1, RAB25, FN1, RPTOR, DPP4, ITGB1, HES1, AXL, NKX2-1, IGF1R, PAICS, HIF1A, ARID1A, TUBA1A, JAG1, RHEB, ZAP70, PRKAA2, NAPSA, BRAF, BID, CDH1, PGR, LDHA, BCL2L1, CD44, SOX2, CDH2, NDUFB4, H2BW2, SLC16A4, ERCC5, PLCG2, MSI2, PREX1, WIPI1, SYK, AKT1S1, ANXA1, PIK3CB, MAP2K1, YAP1, ATRX, MAPK8, BAD, ATG3, KAT2A, ERBB2, PRKAA1, CCNE1, RAF1, MAPK14, PKM, CDKN2A, EIF4E, ROCK1, GZMB, UGT1A1, MMP2, PCNA, HK2, VASP, SRSF1, XRCC1, SMAD1, MCL1, EPPK1, CD274

Column: NIHMS1508495-supplement-Data_Set_4.xlsx-Supplementary_Table_3-qPCR_Primers_and_UPL_probes_Roche
Caption: short tandem repeat (STR) profiling at the M.D. Anderson CCSG-Characterized Cell Line Core (see **Supplementary Data 4**)
Genes (19): GLS, PSAT1, CHEK1, PHGDH, AR, SLC7A11, ATF3, ASNS, HSPA5, PSPH, GPT2, SLC43A1, MPC2, PLK1, CDK1, GOT1, MPC1, CCNB1, CCND1

Column: NIHMS1508495-supplement-Data_Set_1.xlsx-Supplementary_Table_4-Top_5_of_genes_from_the_KRT8_KRT18_and_KLK3_spearman_correlation_score_lists
Caption: fold change in benign prostate tissue vs. PCa specimens in the TCGA (Fig. 1a, **Supplementary Data 1**)
Genes (976): NAXE, SAC3D1, FAM32A, BCKDK, NDUFA13, OVCA2, DPM3, FASTK, CLTA, CD320, NDUFS6, HSCB, UBE2J2, TREX1, MPND, RAB1B, SLC25A10, TFPT, KRTCAP2, FBXW5, MCAT, RFXANK, CHCHD1, RHBDD2, ZFAND2B, NIT2, TKFC, LSM4, MVD, TSPAN1, SSR4, SEC61G, FDX2, GPR137, KLK2, GSS, DDT, RAB11B, BRK1, DHRS7B, GPX4, MTLN, MRPL54, PEX11G, TNIP2, CCDC137, NDUFB7, CCNQ, G6PC3, MYDGF, SIGIRR, ORMDL2, NAA10, RAMP1, CDC37, SDF4, TMED3, GPX1, DNPH1, PPP1CA, CCDC159, HDDC3, PRPF19, MPC2, MZT2B, INO80E, PPIB, CBY1, ZNF18, NFKBIB, SELENOK, CFAP65, HARS1, NCBP2AS2, LRRC26, ZNF428, MTIF3, ELP6, MICOS10, ENTPD6, IFT43, MRPL17, NSDHL, ZNF446, PSMG4, ZNF524, FAM89B, CHMP1A, ABCB8, UXT, PRR13, EIF3I, NUCB1, MRPS26, CHPF, STK16, SNF8, RBX1, EMC3, DGUOK, SCRN2, NDUFB11, TMEM187, DYNLT1, STARD10, DGCR6, ZNHIT2, BLOC1S1, TSSC4, BCAP31, PYM1, SYTL1, MRPL41, AGTRAP, RFNG, NOP10, HSD17B10, MRPL48, B9D2, SLC39A3, TBC1D7, ATF4, COMMD7, COX8A, RNF181, PRRG2, NDUFA1, OST4, TSLIG1, SNTA1, E4F1, SLC38A10, GNB2, SPRYD4, UFD1, MCRIP1, SMIM1, ETFB, PACSIN3, ZDHHC24, INAFM1, GMDS, AKR7A2, BCS1L, BIK, CHCHD5, NENF, DDX49, NANS, TMEM54, DBI, PREB, TRPT1, CIB1, RPP25L, CSNK2B, CCDC107, YDJC, PDZD11, ZNF32, EMC7, SERPINB6, SLIRP, FIS1, FBXL15, MRPL34, PEF1, TUBB4B, ANAPC11, STX5, MMAB, TMED9, HMG20B, MTG1, GPR108, SPINT1, B3GAT3, LAMTOR2, CYB561D2, CTDNEP1, BORCS8, NDUFAF3, RABGGTA, POLR2L, NDUFS8, EMC10, SYNGR2, MRPS24, MCRIP2, EIF5A, ANTKMT, HM13, PSMC4, SLC61A1, FAAH, FITM1, TMEM205, COQ4, BLVRB, LMAN2, NT5C, LCMT1, NDUFC2, IL17RC, OXLD1, RNF167, TESK1, SPR, DHRS1, MLF2, MRPL28, COPZ1, ATP5MK, YBEY, KRT10, FAM174B, SSNA1, FAM3A, ERAL1, NDUFA8, RALY, MSRB1, ACOT8, SMUG1, QPCTL, MVK, THAP7, PRKCSH, MIIP, SF3B5, DDRGK1, NUTF2, COMTD1, SPATC1L, TRAPPC5, ATAD3A, CTDSP1, NDUFS3, SURF1, SMDT1, PHLDA2, ERP29, MRPL20, SHARPIN, DNAJC17, TTC1, TEX264, ATP5IF1, TMEM223, NOL12, COX5A, ATPAF2, H2AC20, PRDX2, PTS, COPS9, TRAPPC1, RRP1, TRADD, ABHD14A, ATP5MC2, GNMT, HEBP2, NUBP2, CLDN3, MRPL53, PTPMT1, SNRPN, LRPAP1, MRPL40, CUTA, PPM1G, COX7A2, NAGK, PPP4C, OAZ1, YJU2, ROGDI, TXN2, STAP2, TMEM222, NME1, NDUFA7, DTYMK, ALKBH7, CNPY3, P4HB, ENDOG, DDX41, PSMB6, NSFL1C, MRPS23, LENG9, RUVBL2, POP4, ARSA, GNPTG, STXBP2, NAGPA, TXNDC11, ALG14, NECTIN2, MIF, CRELD2, SELENOW, BOLA3, GCAT, PAF1, SLC27A5, PIH1D1, PIN4, PEMT, PSMC5, RETREG3, ROMO1, SNRPA, DNAJB2, TLE5, MRPL36, KDELR1, MRPL12, RPS6KB2, PSENEN, HID1, BOLA2, PTRH2, NAA38, DPY30, MED16, TMEM134, DYNLRB1, IFI27L1, BTBD6, MON1A, NOC4L, CAMK1, HSPBP1, PSMA4, PSMB4, TMEM125, PSMD9, NDUFS7, EEFSEC, MZT2A, TRPM4, MRTO4, ADAT3, ATP5MC1, RPP21, TXNL4A, TSTD1, ADCK1, RING1, POLD4, WBP1, ANKRD54, MRPS34, CCDC124, OSCP1, SPAG7, RPS27L, COA3, UBE2L3, PRELID1, POP7, ARFIP2, SPDEF, ZDHHC12, LHPP, ATP5F1D, POLR2I, MANF, IFRD2, PFDN6, KLHDC4, ADI1, TRMU, CRLS1, PLEKHJ1, MPST, ZNF593, SLC27A4, SARNP, TBC1D17, DAD1, COPRS, SDF2L1, EDF1, MRFAP1, NUPR1, RPUSD3, FAHD2A, DGCR6L, DNLZ, SWI5, ZNF414, NR2F6, MPDU1, MORN2, COX14, BANF1, BRMS1, ZNF444, ZMAT5, GGA1, WDR18, ZNF787, PSMB7, PYCR3, PFDN1, EIF2B4, FXYD3, ZNHIT1, CISD3, PNKP, TMED1, WDR77, ACAA1, CCDC22, SDSL, BUD31, SGSM3, RNPEPL1, NDUFA9, UBL5, ZFPL1, ERI3, NDUFC1, SLC35B1, TMEM179B, NDUFB1, DENND6B, TMEM141, MRPL55, DYNC2I2, CLPTM1L, TMEM11, DEDD2, POLR2E, EMG1, MRPL14, MED11, NUDT8, HYPK, BCL7B, UQCC3, DRAP1, CLPTM1, NECAB3, ATG4B, ATOX1, PTPA, MPI, PHKG2, MRPS11, PIGQ, PEX16, GNG5, COMT, NEDD8, PRKCZ, YIPF3, NDUFB2, WDR45, TALDO1, DHRS4L2, EXOSC7, TEN1, ATP6V0B, SMIM26, ALKBH6, PSMC1, TMEM256, HGS, CDK2AP2, NCLN, MRPL52, CHCHD2, BABAM1, TRMT61A, PFDN5, CHMP4B, DRC12, FAAP20, TIMM13, NDOR1, BAIAP2, SPINT2, RANGAP1, RAB13, TSEN34, SAT2, ITPA, JMJD4, NDUFA3, SLC25A11, CCDC12, DUS1L, TOMM40, DCXR, AP2S1, TADA3, UBL7, ETV2, PPIL2, CORO1B, COX7B, MRPL51, SLX9, ACTR1A, RPL36AL, SLC35H1, PRR5, NSMCE1, TST, HMOX2, EIF6, PIGU, CALR, FKBP2, SEC13, INO80C, ATP6V0C, SNRNP35, RABAC1, PMF1, METTL25B, MRPS18A, ACP2, MOSPD3, AKT1S1, MIEN1, GAMT, HRAS, GAK, TOLLIP, HSD17B1, RER1, POMP, AP1M2, SLC25A39, JTB, MRPL23, MED27, BLOC1S4, PHLDB3, ERCC1, DMAP1, POLR3K, ALG12, ACADVL, GPS2, NDUFA11, HMBS, ELMO3, COX5B, KRT18, AAMP, ARL6IP4, CLPP, FUNDC2, TIMM8B, SUGP1, SLC66A1, RHBDD3, AAAS, PGP, TMEM115, PEX14, DEAF1, EIF4EBP3, MRPS12, YIF1A, AKR1A1, BUD23, NDUFV2, TRAPPC4, GIPC1, SDHAF2, EPN1, ALG3, SGTA, UQCC5, TSLIG3C, DPCD, RNF5, VAMP8, MTFP1, URM1, MACROD1, NOL7, THAP3, ABHD11, CCDC24, BSCL2, RRP36, TMEM147, CIAO3, ARRDC1, PICK1, MBLAC1, WDR25, EMC6, CFAP184, PPP2R1A, LBHD1, NUDT16L1, BAD, COMMD1, RHOC, COX4I1, TIMM50, TAF10, UQCR11, ATP6V0E1, DTNB, CCDC167, PRDX4, SERTAD1, MRPL24, SLC52A2, CLTB, SELENOS, DERL2, KIAA2013, PAOX, PPFIA3, NELFE, AURKAIP1, THYN1, ZNRD2, FKBP11, PHF23, ATP5ME, CIAO2B, ACY1, CAPZB, DHRS11, DNAJC30, PTRHD1, RAB4B, TMEM9, BSG, NUDT14, REEP6, PBDC1, LENG1, KRT8, ABHD14B, PTMS, B3GALT6, VPS28, GPS1, TUSC2, TMEM53, GDF15, GSTZ1, ARFGAP1, SERINC2, NR1H2, GADD45GIP1, MRPL57, MMP24, MGMT, TMEM259, UQCC2, PGLS, RNASEK, CREB3, PRADC1, SLC25A1, CNPPD1, TECR, PRDX1, TMEM160, RNF25, LAGE3, PTRH1, PMVK, PFN1, DDA1, SCO2, IFT27, LAMTOR1, COX6A1, WBP2, EMC9, PEBP1, SNRNP25, CPTP, ELOF1, SCAND1, ISOC2, MRPL21, THOP1, SRM, NUBP1, ADRM1, FAM50A, EXOSC4, PPCDC, PCYT2, GABARAP, OGFOD3, SHISA5, PHPT1, COPS6, PSMB5, COMMD4, KLK3, POLE4, POLR2G, ERGIC3, TUFM, ABHD17A, HAUS7, RNF126, CATIP, ELOB, MPG, CRB3, MRPL38, NPDC1, BORCS6, PTGES2, MPV17L2, COX17, PPDPF, RABEP2, PNKD, NDUFB10, TOM1, CD151, SMPD2, SMIM7, CCDC127, HAGH, ETHE1, UQCR10, SCAMP2, SDF2, NPRL2, RBM42, CDK10, SCAMP3, DHRSX, SYCE1L, MSRB2, ZFTRAF1, MAP2K2, CREB3L4, TOMM6, CD63, NDUFA6, MCRS1, COA4, CMC4, PSMD4, LSM3, FKBP8, EIPR1, CEBPA, USE1, UBALD1, METTL1, PSMC3, ARPC4, TARBP2, NUDC, IDH3G, ATRAID, PPP1R7, POLR2F, SNRPC, UBB, IMP3, GTPBP6, SNU13, TCF25, LPAR2, COASY, NHP2, MANBAL, ATG101, YIPF1, TMEM120A, OS9, VPS25, PSMB3, MEA1, DOHH, NDUFB8, PIN1, SELENOO, SYNE4, UFC1, ISCA2, ANKRD39, JAGN1, POP5, LAMTOR5, LMF2, UBXN6, ANAPC15, IDH3B, BNIP1, CST3, SOD1, PUSL1, GARIN5A, ARPC5L, DHPS, MLPH, APRT, FLYWCH2, ADPRS, TMEM175, NOSIP, NMRAL1, ATP6V1F, MESP1, POLR2J, TSR3, OAZ3, CNPY2, RAD23A, CHMP6, FIBP, ECHS1, CHMP2A, OCEL1, TIMM17B, GEMIN7, MTX1, TMEM208, RPS19BP1, ST14, ZNF511, SRP19, TMUB1, TSPO, SSU72, DNAJB12, CAPNS1, CINP, OTUB1, SLC2A4RG, TSR2, MAD1L1, MBD3, ATP5MF, POLDIP2, PSMD13, AARSD1, TRAPPC3, ELL3, EIF5AL1, DRG2, YIF1B, SCYL1, CLIC1, BCL2L12, TRAPPC2L, ARHGDIA, FBXL8, AUP1, SSR2, R3HDM4, CHID1, HMGCL, PARK7, COX6B1, SIL1, MRPL43, STOML1, SNAPC2, NDUFA2, GUK1, TMEM219, HINT2, LMF1, GRHPR, LRP3, CCS, TXNRD2, ELP5, TIMM22, PSMD8, TRAPPC6A, NAGLU, GCDH, UBALD2, EPS8L1, NDUFS5, CORT, SRA1, UQCRQ, CNFN, H2AJ, PELP1, TMEM258, MFSD12, FAH, SARS2, TMA7, SERF2, ECI1, LYPLA2, JMJD8, ECH1, ATP5F1E, PPP1R16A, WIPI2, PAFAH1B3, EEF2KMT, PTOV1, LSM10, UBE2M, PFKL, FAM162A, SEC61B, SCAF1, WDR83OS, MYL5, CTU2, SPATA2L, PRDX5, BCAT2, ASPSCR1, STUB1, EMC4, NQO2, PHB1, SLC67A1, ASCC2, NDUFB9, ZNF579, CDC34, ZNF688, SWSAP1, NHERF2, CCDC106, NUDT22, LSM7, TFF3, PPP6R2, PLOD1, CFL1, SIRT6, B4GALT7, BAX, TRAPPC12, LAMTOR4, GMPPA, NDUFV3, UQCRC1, MRPS15, TACO1, DEXI, TXNDC17, ARHGAP8, SLC33A2, PNPLA2, UROD, NAPA, MRPL27, UBE2F, RAB24, COPE, TMEM161A, CERS4, DPM2, CLN3, WDR13, GET3, PITHD1

Column: NIHMS1508495-supplement-Data_Set_1.xlsx-Supplementary_Table_4-Unnamed_4
Caption: fold change in benign prostate tissue vs. PCa specimens in the TCGA (Fig. 1a, **Supplementary Data 1**)
Genes (978): PPP1CA, HM13, COX5A, NUBP1, FAU, ATP6V0C, PEBP1, CCDC124, MRPL53, IFT43, ACOT8, CHID1, RNF25, PYM1, TRAPPC2L, TMEM223, ETHE1, ACAA1, MRPL55, EMC4, SLC25A38, ALKBH7, BUD23, GNB2, COMTD1, WDR77, CREB3L4, FAHD2A, DHPS, CEBPA, NT5M, BCL2L12, RPL24, FBXL15, GCDH, SDHAF1, NDUFB6, DPM3, EMC10, TMEM222, THAP3, UXT, CPTP, PACSIN3, CFAP65, ZNRD2, ARHGDIA, SEC13, ZNF444, PQBP1, CFL1, CCDC22, BLVRB, LAMTOR5, TRAPPC1, P4HB, SDSL, ELL3, TXNDC11, STUB1, MRPS24, GTF3A, FITM1, SSNA1, ATP5MC1, TPRN, NCBP2AS2, PFDN5, CSNK2B, EMC7, B3GAT3, SMIM7, SLC35H1, PRADC1, NDUFAF3, LENG1, RPL19, TMEM120A, EIF3G, PSMA4, NECTIN2, COPZ1, UQCRQ, SCAMP3, TKFC, OVCA2, WDR83, SNRPB, CTU2, GRHPR, SLC27A4, REEP6, SSR4, PTRH1, ATG4B, PITHD1, EIF6, PRDX2, TMEM11, CINP, CHMP2A, INO80C, LTBR, CHCHD2, LYPLA2, HYPK, KLK2, GSS, CDC34, TIMM13, POP5, SLC35B1, PRPF19, ZNF787, RPS27L, FAAH, RAB4B, DHRS11, EMC6, PHB1, RAC3, DNAJC7, TOMM5, DYRK1B, GTPBP6, EIF5A, DPCD, VCF2, ZNF446, PSMB1, ERCC1, COX7B, EIPR1, LCMT1, TMEM125, SDR39U1, ATP5IF1, FAAP20, MRPS9, TRAPPC5, COX6A1, MLST8, COX5B, LMAN2, NUBP2, NDUFA11, CCDC159, ZNF414, MIF, INO80E, TMEM208, POLR3K, MRPL36, BUD31, AAAS, THOP1, UQCC3, UFSP1, SLC33A2, ATP5MF, POLDIP2, MZT2B, PFN1, PRELID1, CLTA, TXN, TMED1, WDR83OS, MTLN, SCAF1, MVD, NME1, YIF1B, SPAG7, LSM10, FLYWCH2, PRR19, RBM42, APRT, YIPF3, COQ4, SLC66A1, MRPL58, UBA52, FAM89B, RPS6KB2, BLOC1S1, RNF167, INO80B, OXLD1, TMED9, FAM174B, ASCC2, UQCR11, DPY30, HAGH, MFSD12, AKR1A1, ATP5F1D, CLTB, PTRHD1, PSMD4, NAGPA, TMEM147, BAX, PPP1R7, INTS11, TMEM256, SIRT6, TXNDC12, PAF1, ERI3, MRPL47, YJU2, CLN6, NDUFC2, CDC37, ELP6, FKBP11, ATP5PD, MRPL21, PEX11G, ARMC6, GABARAP, UCN, SDHAF2, P4HTM, SLIRP, FKBP2, OCEL1, MPST, ECH1, MPI, GPS1, TRIM11, PHKG2, DNAJB12, NDUFAF2, PRR5, CCDC127, SMIM26, TOM1, SMPD2, POLR2I, GGA1, ABHD17A, CNPPD1, POLR2F, SARS2, JMJD4, WIPI2, RNF181, SNRNP25, PIGQ, DEAF1, LRRC26, CNPY2, LSM4, PIN4, RHBDD3, DTNB, NENF, TSPO, COX6B1, HARS1, BCAP31, USE1, DNAJB2, EPN1, ZNF511, TSLIG3C, MIIP, CRB3, CRELD2, CCDC12, MYDGF, SNRPD2, RHBDD2, TSSC4, ECI1, NDUFV2, ELMO3, COPS6, CNPY3, TMEM161A, FKBP4, NHERF2, AARSD1, ALKBH2, CORT, FAM162A, KDELR1, WBP2, WDR45, HDDC3, LAMTOR2, VAMP8, MRPL54, NOL7, MRPL51, ATP6V1F, GCAT, POLD4, COA3, BOLA3, ZNF32, CIAO2B, LENG9, RAB1B, BIK, RAB13, RAD23A, BNIP1, NOC2L, UQCC5, MVK, NUCB1, PSMB5, SCO2, CIB1, PUSL1, RPUSD3, CDK5, IFRD2, CAMK1, RFXANK, ARPC4, FBXL8, PHLDB3, AURKAIP1, EPS8L1, PSMB7, EXOSC4, SAMD10, SRM, BAIAP2, SLC27A5, CARS2, MRPL38, DDX41, SNF8, DDX49, ROMO1, ANAPC11, STARD10, TBC1D7, CLN3, AP1M2, IDH3G, ANAPC15, STK16, TTC1, LAMTOR4, ITPA, R3HDM4, NOP10, NMRAL1, ATP5F1E, MRPL34, SIL1, RFNG, COMMD1, FXYD3, PPIB, KRT10, NME2, MRPS15, SELENOW, TXNDC17, NAT9, GFER, ASPSCR1, PTOV1, FKBP3, PPIH, PSMG3, NDUFS3, ETV2, TMEM219, UBXN6, SLC25A11, MRTO4, IDUA, MTX1, DGUOK, ATPAF2, NDUFA9, LRP3, POP4, SLC52A2, RPL28, TEX264, HIGD2A, COASY, SYNGR2, CD320, SPINT2, TXNL4A, NAXE, PTRH2, COX4I1, TLCD1, YBEY, FAM110A, MTFP1, CLPP, EBNA1BP2, HEBP2, NDUFB10, LSM3, LSM7, MAZ, ELOB, LMF1, PDCD5, METTL25B, CUTA, SAC3D1, MPDU1, SERPINB6, SWI5, TIMM22, HRAS, MRPL18, PRKCZ, PSMD13, SWSAP1, TSTD1, SOD1, GPX1, GRK2, ALG3, RALY, DYNLRB1, TUBB4B, UQCR10, ABHD14B, MESP1, TRMU, CCDC106, SLX9, QPCTL, CAPNS1, ATF4, ANKRD39, RANGAP1, MRPL20, TEN1, STXBP2, EMC9, VPS28, PSMG4, MRPL40, MRPL27, PSMB4, CLDN3, NAA60, ATAD3A, MGMT, PTS, DNAJC4, AUP1, MRPL41, TREX1, NUPR1, JAGN1, AAMP, B4GALT7, RNF126, BSG, BCAT2, MRPL2, TMEM141, GARIN5A, KRT18, FIZ1, RPS19BP1, TMEM179B, TIMM50, GAMT, PSMD9, POP7, BCS1L, NIT2, SLC39A3, SCAND1, TMEM258, UBALD2, UQCRC1, PAFAH1B3, CD151, RPL36AL, NECAB3, SLC25A39, IRF2BP1, MRPL16, EIF4EBP3, WDR13, TMED3, DEDD2, GLI4, DPM2, PPP4C, UBE2J2, ALG12, DGCR6, MRPS34, SSU72, GMDS, CORO1B, COPE, MANF, MIEN1, PRR13, ATOX1, SMUG1, COMMD4, WBP1, ATP5PF, DDT, PMM1, SPR, MSRB2, DNLZ, PRKCSH, CBY1, RRP1, SCYL1, FASTK, SDF2, RNF5, IMP3, EMG1, RPUSD1, NAA10, IFI27L1, DERL2, ARL6IP4, STX18, MDP1, NUTF2, DHRS7B, EIF2B4, SAP18, HPN, TRAPPC3, TSEN34, CCDC167, TOMM6, SEC61G, RPP25L, PRDX1, DRAP1, GADD45GIP1, ATP5MK, G6PC3, CDK2AP2, TESK1, MRPL52, MED16, AGTRAP, METTL1, SYNE4, NDUFA1, ICAM3, NEDD8, SLC2A4RG, ADPRS, PSENEN, NDOR1, ZDHHC12, SHARPIN, POLR1C, HSPBP1, MLPH, ENDOG, KRTCAP2, RNF215, MRPL57, HSD17B1, NDUFS8, KRT8, YDJC, PNPLA2, EIF5AL1, TRPT1, MAP2K2, OAZ1, PSMC4, MRPL43, IFT20, EEFSEC, LAGE3, MRPL17, RPS15, ADI1, ZNF593, TRAPPC6A, NOSIP, LBHD1, UROD, HAUS7, TUSC2, CALR, NR2F6, ADRM1, TMEM53, CERS4, TOMM40, TMEM54, SLC61A1, NDUFA8, NFKBIB, QTRT1, SRA1, BABAM1, ATP6V0B, MRPL28, PLEKHJ1, ALKBH6, HDDC2, TMEM129, COA4, KLK3, MRPS2, TRPM4, TXNRD2, NME4, LAMTOR1, UQCC2, AKT1S1, SMDT1, BORCS8, COX17, ST14, MPC2, SUGP1, ALG14, CISD3, PDZD11, SLC25A1, TMEM126A, AHSA1, OST4, TMEM134, SMIM1, SIGIRR, PNKP, MRPS17, UBE2M, GPR108, EXOSC5, NAPA, SRPRB, BAD, NOL12, ARFIP2, MRM3, CTU1, DMAP1, SELENOO, PPDPF, TMEM115, NDUFS5, BANF1, NUDT8, DYNC2I2, NCLN, TNIP2, BRMS1, UBL5, NOP16, PPCDC, NDUFA12, YIF1A, ACY1, SGSM3, MMAB, MED11, MRPL12, TARBP2, SNU13, ZMAT5, ZDHHC24, CCDC24, GEMIN7, BLOC1S4, HGS, RAB24, DUSP28, SNRPA, COPS9, HAX1, POLR2E, CTDSP1, UFC1, RBM4, ATP5MC2, EMC3, NDUFA2, COX7C, MACROD1, PICK1, CCS, WDR74, E4F1, TMA7, UBE2L3, MBD3, RUVBL2, H2AC20, PPFIA3, LPAR2, GNG5, TCEA3, ERGIC3, DOHH, GSTZ1, H2AJ, NDUFB7, NDUFS6, CHCHD1, STAP2, MPG, ABHD11, RNASEK, EDF1, RANGRF, YIPF1, ZMYND19, MEA1, DNPH1, GUK1, SLC25A35, TBC1D17, POLR2J, NUDT22, MRPL23, FAM32A, COA8, ZNHIT1, UROS, ATP5MG, ZFAND2B, SNRNP35, MRPL48, NUDT16L1, FARSA, ROGDI, NDUFB1, MTG1, EIF3I, DTYMK, CWC15, NME3, PAOX, B3GALT6, FKBP8, GMPPA, PEMT, FIBP, SNRPC, MON1A, CLIC1, DYNLT1, TIMM8B, MPND, MRPS21, PTPMT1, PELP1, SPRYD4, ANTKMT, TRMT112, FAM3A, PAGR1, PYCR3, PPP2R2D, MZT2A, ARHGAP8, PHPT1, MSRB1, MLF2, FAM50A, TALDO1, QTGAL, PPIA, SPDEF, TRAPPC12, NDUFB11, SYTL1, PIN1, HSD17B10, SNAPC2, HMOX2, IFT27, NDUFB2, PIH1D1, CST3, ARSA, PSMC5, FIS1, DNAJC30, RNPEPL1, PRDX4, PFDN6, MRPS11, TMEM175, OTUB1, HMG20B, KDF1, PSMB3, RPP21, SGTA, PSMC3, PGLS, RPL13, ANKRD54, ETFB, PMF1, HSCB, TSPAN1, MRPL24, PIGU, COX7A2, TSR3, BSCL2, ZNF428, PMM2, SLC25A10, EEF2KMT, PSMB6, ORMDL2, BTBD6, ERAL1, CHCHD5, B9D2, SDF2L1, ARRDC1, TFF3, MRPS26, MRPS12, PBDC1, TMEM9, KXD1, ZFPL1, SF3B5, RNF7, MYL5, ADAT3, PTPA, ATG4D, NDUFB8, SERF2, KIAA2013, PTMS, ZFTRAF1, NSMCE1, JMJD8, NDUFC1, CUEDC2, MOSPD3, FAH, TAF10, SURF1, TACO1, NPDC1, MRPL14, SPATA2L, TMUB1, NDUFA3, MICOS10, PPAN, HINT2, TFPT, LY6G5C, CCNQ, TUFM, TST, HMBS, PRDX5, CHMP4B, COX8A, UBL7, JTB, ZNHIT2, SEC61B, SERINC2, PFDN1, NDUFS7, SSR2, NDUFV3, HID1, NELFE, ATG101, ECHS1, ATP5ME, PREB, ADCK1, NDUFB9, BOLA2, DCXR, TXN2, PEX16, DENND6B, ENTPD6, CHPF, RABGGTA, PGP, DRG2, NDUFA7, SELENOK, THAP7, TMEM160, UFD1, PCYT2, PAM16, ZNF579, PMVK, RBX1, OAZ3, UBALD1, GPX4, ARPC5L, NDUFA13, MBLAC1, PPM1G, MTIF3, NOC4L, TRMT61A, RABAC1, AP2S1, DDRGK1, NPRL2, TADA3, DRG1, XAB2, BCKDK, CYB561D2, DGCR6L, ERP29, TSLIG1, RPL18, SYCE1L, POLR2H, TIMM17B, CLPTM1L, FDX2, ZNF524, RABEP2, SELENOS, PARK7, POLR2L, PTGES2, CIAO3, LMF2, MCRIP2, ELOF1, ZNF688, NANS, MAD1L1, MRPL22, GNPTG, MGST2, SLC19A1, MCAT, PSMC1, NHP2, KLHDC3, NAA38, MCRS1, DUS1L, TRABD, ABHD14A, GPS2, KLHDC9, SFXN4, SAT2, NUDC

Column: NIHMS1508495-supplement-Data_Set_1.xlsx-Supplementary_Table_4-Unnamed_8
Caption: fold change in benign prostate tissue vs. PCa specimens in the TCGA (Fig. 1a, **Supplementary Data 1**)
Genes (968): ABCF3, GLB1L2, EPHX2, TIGD6, OSCP1, NHERF2, TMEM42, HYPK, GLUD1, AAMP, GPHRA, SLC38A10, P4HTM, DOLPP1, MZT2B, HOXB13, DHRS11, FKBP2, TTC38, EEF2KMT, L3MBTL2, TXNDC15, MRPL52, PRKCZ, FBP1, ADPGK, TST, HINT1, PDIA4, LRTOMT, MSTO1, CREB3L4, NECAB3, NDUFA11, ROGDI, TRPM8, GOLM1, TRPV6, TMEM222, CYB561, OR51E2, HINT2, TMED9, FAM174A, SDF2L1, GNMT, TREX1, SDSL, MYDGF, PTRHD1, SWSAP1, TMEM256, TOM1, TCTA, GPS1, DHRS1, SRA1, TFF3, NUDT16L1, CST3, OAZ3, AKR1A1, LYPD3, LRRC26, SLC66A1, SWI5, ARFIP2, ERGIC3, PPFIA3, PPP6R2, NDUFA13, HAGH, THTPA, UFD1, RPN2, NANS, GMPPB, MTFP1, CPE, NAA60, CHPF, SND1, SFTPD, VPS33B, PHPT1, FAAH, RETREG3, FBXO25, ALG3, KDF1, APEH, PLD3, PC, ATP6V0E2, RPS27L, TMEM63B, SYTL1, PSMD8, HM13, CYP39A1, LBHD1, PMEPA1, FRAT1, GSS, IVD, RNF215, CORO1B, PEMT, PLOD1, MRPL41, MVK, MED31, NDUFB11, HDHD2, SPCS2, DEAF1, SEPHS2, THAP7, CCDC159, EDEM2, PRPF19, RAB27A, IMP3, POMT1, SLC44A4, GPRC5C, COX7A2, RDH11, SYVN1, TUSC2, RNASEK, TMC4, ABHD10, ADM2, TIMM22, EMC7, MAGEF1, COMT, ARL1, PLPP6, HSCB, ADCK1, NDOR1, EMC9, H2AC18, IGSF5, POLD4, RTCB, LSM10, DEDD2, G6PC3, MDP1, CPT2, ENTPD6, SERINC2, HMGCL, PDIA3, CTBS, GCAT, DAP, NRL, FXR2, EMC6, NDUFC1, BPHL, CYB561D2, MTHFS, ZNF18, PIP4P1, PSMB5, ANO7, ANKRD37, SUMF2, AP1M2, SMIM1, GALT, TMEM59, FAM174B, PARK7, PITHD1, POLN, OXLD1, ATG13, SMCO4, PHF23, RNF181, KCNH6, ABHD17C, SGSM3, SERP1, ALDH1A3, ACADVL, ACAA1, ANPEP, ARAF, SRPRA, ENDOD1, SGTA, CCDC149, SPDEF, MOGS, AP2S1, DNAJB12, FAM3B, TMEM41B, NUBP1, PLIN3, ALKBH7, NDUFC2, CHST10, BORCS7, DNAJC3, WBP2, LAMTOR5, CYB5R1, DPM2, CTDSP1, YBEY, PTPN18, ATP5IF1, MRPL36, MRPL53, NICN1, ERP44, MRPS26, MARVELD3, CSTF1, CCDC125, ZG16B, ATP6V0C, RHBDD2, INTS5, IL17RC, SSR4, NDUFA2, MRPL27, PSMA4, TMEM14C, H2AC6, APOO, GAMT, KRT18, DUSP28, ZMYND12, KDM8, STARD10, ZDHHC12, SEC14L2, TRPM4, SLC13A3, ATG101, OGFOD3, ACADL, PDIA5, MYCBP, CLSTN1, CAMKK2, TOR2A, NUCB1, MIEN1, COX8A, MPV17L2, NDUFAF1, NUCB2, TMED3, PTRH2, TMED10, ANAPC11, ABHD14B, SLC25A1, QDPR, RABEP2, CFAP65, INPP5K, KGD4, SPINT1, TUBB4B, DPY30, NUDT8, TUBB2A, TMBIM6, SLC27A4, KYAT1, TMEM50A, TXNDC11, JMJD8, MCAT, GMPPA, ETV2, SLC35B1, TMEM254, SLC33A2, NDUFAF3, CNPY3, RETREG2, CLPTM1L, UQCR10, HID1, B9D2, TTC39A, KDELR2, METTL25B, SIRT4, IGSF8, NPDC1, RPN1, RAB3D, FAAH2, ACOXL, RPP25L, PTMS, PNPLA4, MXD4, GLOD4, UQCC3, HSD17B1, PIGV, LYPLA2, FKBP4, CERS4, TCEA3, RRBP1, PGAP3, LRPAP1, PREB, TRAPPC1, POMGNT1, COASY, RHBDD3, NDUFA8, SCCPDH, EPS8L1, NPTXR, OVCA2, SRP19, EFCAB12, ALG12, MGST1, DHPS, CRYL1, RAMP1, PTPRN2, DHRS13, H2BC12, ADI1, SIL1, SARS2, LGALSL, SPON2, GAA, CREB3, RABAC1, DOLK, APLP2, SEC61B, RLN2, LY6G5C, TMCO4, PTS, HMG20B, SURF1, PCYT2, TMED1, RPS19BP1, H2BC11, COMMD1, TMEM141, SEC13, TMEM129, DNAJC25, PAK1IP1, MED11, C1GALT1C1, NCLN, SIDT2, RWDD2A, SURF4, EIF4A1, ZBTB42, CHCHD5, MICOS10, COPG1, PACSIN3, CMC2, RNF5, PRRG2, DDTL, SEC61A1, CHCHD1, TACSTD2, COPZ1, UCHL3, TMEM115, CNPPD1, MTFR1L, MRPS11, GUCY2D, AGTRAP, TSPAN31, VCF2, SF3B5, TSTD1, TEX264, SPAG7, AP5S1, BTD, YIF1B, MPST, PLGRKT, DDT, PRKCSH, EIF5A, TCEAL3, ORMDL2, ACP3, PRSS8, CTNS, DBI, DNAJB2, MORN4, CYB5D2, SUMF1, PYM1, ATP6V1E2, TMEM125, VPS25, SLC7A4, SFXN5, TMEM18, GPT2, PSMC5, PLPP1, LRP3, ACAT2, TSPAN1, HSPA5, AKT1S1, STAMBP, DLGAP2, BCCIP, EEF1AKMT1, WFS1, RNF167, ELL3, CLPP, CCDC22, GMDS, CANT1, TXNL4A, TRAPPC4, CLN3, ZP1, KDELR1, URI1, ACTL10, TMEM179B, CIB1, CAMSAP3, SPATC1L, GPR108, PRADC1, NAAA, H2AJ, MCEE, RBP7, VPS4A, ABCB8, TMEM9, DDOST, GAK, P4HB, ASMTL, TMPRSS2, PPP1R7, TMEM53, KIAA0319L, MRPL17, NDUFV2, SLC61A1, TKFC, DCAF11, MPDU1, LYPLAL1, SMDT1, GSTZ1, REEP6, YIPF1, TMEM214, SMUG1, BBS4, PIN1, SDHAF2, SEZ6L2, EIF2B4, THOP1, PPIL2, LPAR2, ASTN2, ERI3, SGSH, MOAP1, ANAPC5, TM7SF2, SLC45A3, SNTA1, PIGU, JKAMP, TRAPPC5, TPMT, ACY1, SEC11C, FKBP3, CLUL1, MT1F, CCDC167, MRPL20, FAM219B, PAOX, HEBP2, TMBIM4, PDIA6, CRELD1, DRG2, LMF2, CHMP2A, TP53RK, TUSC3, CINP, RLN1, TXNDC17, SAT2, GRK2, GCDH, NDUFB8, COX6A1, HDDC3, DDRGK1, HPS6, TMEM187, UBB, OARD1, NGRN, WDR83OS, HPN, PLA2G4F, RAB13, PPIB, STYK1, ARMC6, UBE2M, AACS, PDZD11, STX5, ACP2, H2BC21, PTPMT1, MAGEH1, B4GALT7, ARF1, RBM4, LAMP1, SERF2, MANF, BLOC1S4, CCDC127, CLIC1, COA3, CHRM1, PNKP, SFT2D3, MMAB, APOF, DPH1, VCP, TMEM11, ELP6, TBC1D17, ALG14, MTFMT, FBXL15, PPP2R2D, MKKS, SARAF, MED18, ECH1, BAIAP2, PEBP1, ATP6AP1, EIF5AL1, ATP6V1H, SLC1A4, LMF1, SS18L2, ELOF1, SNRNP25, TEN1, HMOX2, DGCR2, XBP1, ETHE1, SCAMP4, TOLLIP, ALDH4A1, AURKAIP1, EBP, BOLA3, ELP5, KIAA2013, CD320, ADPRM, IGFBP2, TXN2, SLC25A4, CALR, MPND, ANAPC15, NECTIN2, BCAP31, LMAN2, ZNF576, AUH, UQCC2, SEC61G, FUCA1, AKR7A2, VIPR1, BNIP3, PRDX2, ARG2, CLPTM1, PEX11G, GDF15, LMAN1L, PODXL2, CUTA, SKIC8, TECR, SNX17, DNAJC1, MED16, NDUFB7, MGST2, ENTREP1, LAMTOR2, CACNG1, SYNGR2, ASCC2, MTIF3, TMEM25, GGACT, YIPF3, ALG6, CAMK1, TARP, LDLRAP1, TMEM17, TMEM134, DCXR, SMS, DGCR6L, P2RX4, SCAND1, ACOT1, WIPI2, ATP6V0B, NSDHL, ELMO3, SOCS2, SYNE4, HGD, ARSA, PNKD, SLC1A5, SPHK2, VAMP2, FUNDC2, INO80C, TMX2, GHDC, FAM162A, CRB3, OCEL1, GABARAP, TRPT1, MRPL43, COPE, PSTK, ATP6V0D1, GADD45G, TMEM175, CD9, WBP1, ERGIC1, ALDH7A1, TMEM220, NMRAL1, SLC25A35, CCDC28A, KRT8, MESP1, NDUFA3, BORCS8, DNASE1, RNPEP, H1-2, TMEM223, SDF4, MRFAP1, RAB4B, IDH3G, MRPS18A, VPS37C, DERL2, ALG2, SFT2D1, OS9, SCP2, BSG, ABHD1, MRPS23, DYNLRB1, NAXE, ECI1, RPS6KB2, RABGGTA, SIAE, CHRNA2, B4GAT1, CRADD, PRDX4, MAP2K2, NME4, MAGED2, SEC22C, CPTP, ACOT8, ECHS1, KLK2, CEBPA, SELENOS, FEV, SUOX, MPC2, ZNF32, B3GAT3, MLPH, UBXN6, ABHD14A, MLF2, SLC35A4, TM9SF1, JTB, RNF121, DPAGT1, TMEM121B, COQ4, ST14, PIGX, SCYL1, GLYATL1, SCAMP3, ORAI3, ANAPC13, NAXD, ZDHHC16, WDR45, SLC22A1, TNK1, CIAO3, DYRK1B, MIF, AZGP1, SLC39A7, TFPT, SPR, NAGLU, BLOC1S1, TXNRD2, MAGED1, MRPL40, KLK3, IL31RA, MRPL54, COX17, EMC10, SNU13, POLDIP2, ELAC1, RANGRF, UQCRQ, PBDC1, PEX7, ALG1, UBE2L3, HSP90B1, SRPRB, GNPTG, PINK1, JAGN1, PXMP4, PIGH, MESD, PAF1, FBXL8, NAA38, CAPNS1, TMEM208, EMC3, CISD2, TAFA4, SMPD2, CNDP2, FAM13C, BCAM, KCNK6, CD38, ZDHHC24, SCAMP2, POP5, YIF1A, ATP6V0E1, TMEM80, SSU72, TMEM219, SORD, SLC35H1, OTUB1, SAR1B, NOP10, NAPA, PCCA, TMEM98, TRAPPC3, PNPLA7, B3GALT6, MYBPC1, BNIP1, ALG5, TRIM36, DHRS7B, PPP1CA, PLPPR2, SPCS1, MYL5, NUDT22, SPRYD4, SCO1, CRELD2, PHLDB3, ENDOG, DHRSX, NLRP8, LAMTOR1, BSCL2, DTNB, TSLIG3C, KLHL22, ATPAF2, GCNT2, AADAT, CHID1, TIMM17B, IRF2BP1, CTNNBIP1, SERPINB6, ACTR3C, CNPY2, GLMP, ERP29, REEP5, SDF2, MMP26, ZNF414, GRHPR, ARHGAP8, ZER1, CORT, TRAPPC12, SNRPN, TMEM258, COPS7A, DPM3, FKBP11, CDK2AP2, TSPO, SLC25A11, ISCA2, ACTR1A, TBC1D7, UBL7, SLC50A1, CTSF, LYSET, RAD51C, GTF3C1, OCIAD1, TMEM161A, SRSF8, NDUFS8, TADA3, RER1, PTGR2, SMPD1, DHRS7, SLC39A3, RAB11B, SMIM7, KLK4, SLC27A2, GREB1, AQP11, ATP6V1D, SLC37A4, FXYD3, MPI, MED29, GMPR, STK16, NDUFA7, TUBGCP2, NSMCE1, GNE, LENG1, GSTO2, ZMAT5, CATIP, EPN1, BCAT2, QPCTL, SULT2B1, PTOV1, PSMB6, KLK15, SSR2, ARHGDIA, ST3GAL3, EIPR1, BLVRB, FAM3A, STXBP2, VMA12, NUBP2, RAB1B, PEBP4, LENG9, HDAC8, ORMDL3, MRPL57, FAH, TTC12, DUS1L, PPCS, AGA, SPINT2, ERLEC1, SELENOO, ZNF446, ATP13A2, PICK1, LDHD, SELENOK, GNB2, DAD1, VAMP8, RDH12, TMEM205, ELOVL7, RNF185

Column: NIHMS1508495-supplement-Data_Set_1.xlsx-Supplementary_Table_5-Shared_genes_that_are_present_in_the_top_5_of_the_KRT8_KRT18_and_KLK3_Spearman_correlation_lists
Caption: fold change in benign prostate tissue vs. PCa specimens in the TCGA (Fig. 1a, **Supplementary Data 1**)
Genes (468): ETHE1, BCAP31, MLF2, CCDC159, PACSIN3, PPFIA3, ATP6V0B, MRPL52, HSCB, FXYD3, SWI5, DERL2, COX7A2, NECAB3, TUBB4B, AGTRAP, TMEM11, PAF1, MRPL43, TXNL4A, NDUFA7, MZT2B, FAM3A, GNB2, CNPPD1, SMDT1, TRAPPC12, TMEM179B, COMMD1, LSM10, NDUFA8, KIAA2013, YBEY, RNF181, HMOX2, SCAMP3, PEMT, NDUFV2, TMED9, MRPL40, RNF5, TMEM115, UBXN6, WBP1, SELENOS, RHBDD2, NHERF2, LRP3, CHPF, ADI1, SLC25A1, GMPPA, SYTL1, LMF2, TADA3, COPE, PTS, PHPT1, ZNF414, PARK7, COASY, TMEM222, MCAT, FKBP2, SPINT2, MPI, PDZD11, SERF2, ROGDI, PTMS, NDUFA13, COPZ1, PITHD1, SEC61B, YIPF3, CHCHD5, ABHD14B, SLC39A3, MMAB, TRPM4, ARSA, NECTIN2, UQCRQ, DDRGK1, STARD10, TRAPPC1, PPP1CA, SURF1, EMC3, SERINC2, SELENOO, EPS8L1, EEF2KMT, NDUFB7, DDT, ABHD14A, ARFIP2, OVCA2, ECH1, LMF1, RPS27L, ZDHHC24, MRPL36, SLC25A11, MPDU1, CST3, CTDSP1, COX6A1, CERS4, GRHPR, VAMP8, WDR83OS, TIMM22, BLOC1S1, ARHGDIA, DHRS11, RAB13, UBL7, PSMB6, JAGN1, P4HB, LAMTOR2, SLC66A1, COX17, ETV2, CDK2AP2, PSMC5, ECI1, PTPMT1, CFAP65, ENDOG, SPR, GMDS, HAGH, SPAG7, MTIF3, NAPA, RPS19BP1, TBC1D17, NDUFB11, UFD1, REEP6, DPY30, TSPO, B4GALT7, CHMP2A, EMC9, ANAPC11, BLVRB, CREB3L4, MESP1, COQ4, PSMB5, SAT2, CRB3, STK16, SPDEF, KDELR1, LRRC26, ERI3, IDH3G, PTOV1, TMEM161A, DCXR, UBE2L3, DRG2, AP1M2, AP2S1, B9D2, ECHS1, FAAH, SMPD2, IMP3, TSLIG3C, DTNB, FAH, LAMTOR5, GCAT, POLD4, PIGU, LYPLA2, MICOS10, ORMDL2, NAXE, ATPAF2, PTRHD1, TMED1, TMEM175, NMRAL1, ERGIC3, PSMA4, WBP2, MRPL53, FBXL15, TMEM53, NUDT22, MRPL41, SSU72, DPM3, ZDHHC12, EMC6, RAB1B, FAM162A, SMIM7, MPC2, BSG, CYB561D2, SDF2, NANS, CCDC127, OTUB1, TMEM134, QPCTL, SLC35B1, GSTZ1, ATG101, UQCR10, GPS1, MIF, RNASEK, PRKCZ, MRPL17, NDUFB8, CALR, ALG14, ALG12, SDF2L1, MRPS26, NUBP2, SSR2, CAPNS1, PAOX, GCDH, UQCC2, ZMAT5, EIF5AL1, MIEN1, YIPF1, TKFC, MTFP1, BAIAP2, SPRYD4, YIF1B, POP5, UBE2M, RHBDD3, TSPAN1, ACOT8, SF3B5, TMED3, CLPP, ATP6V0C, TRAPPC3, METTL25B, CORT, BORCS8, NUBP1, GNPTG, SDSL, DEDD2, FKBP11, AURKAIP1, TST, CPTP, SELENOK, OXLD1, ADCK1, MED16, GAMT, MAP2K2, NUDT8, MRPL57, SYNGR2, NDUFC2, SLC35H1, CHCHD1, LAMTOR1, TRAPPC5, PTRH2, G6PC3, TMEM141, TUSC2, GABARAP, FAM174B, ERP29, LENG1, SCAND1, SDHAF2, PPP1R7, PRDX4, ZNF446, H2AJ, TFPT, NUDT16L1, CLPTM1L, POLDIP2, RNF167, TBC1D7, TEN1, HINT2, CEBPA, NCLN, SRA1, DUS1L, TMEM9, TMEM256, NOP10, ALG3, PEBP1, CIAO3, MRPS11, UQCC3, MVK, ELP6, NDUFC1, ATP5IF1, ZNF32, PCYT2, HYPK, CAMK1, MED11, SLC61A1, NSMCE1, SIL1, DHRS7B, ARHGAP8, TXNDC11, COX8A, NAA38, YIF1A, TXNRD2, B3GALT6, DEAF1, SNU13, SCYL1, JMJD8, SARS2, NPDC1, NDUFA3, SGTA, SEC61G, BNIP1, PBDC1, SYNE4, SLC33A2, TXNDC17, CRELD2, TRPT1, NDOR1, MRPL20, RPP25L, ELL3, AKT1S1, PEX11G, SERPINB6, RPS6KB2, SGSM3, CLN3, TFF3, ANAPC15, MPST, PPIB, PRADC1, PRDX2, NDUFA2, CINP, GSS, PNKP, NDUFAF3, PRKCSH, TIMM17B, TMEM125, MANF, EMC10, PIN1, TOM1, NUCB1, LBHD1, DGCR6L, TMEM219, CCDC167, SLC27A4, MRPL54, BLOC1S4, RAB4B, DNAJB12, EIF5A, LMAN2, PHLDB3, PRPF19, COA3, DPM2, DHPS, ALKBH7, HM13, RABGGTA, MYDGF, SMUG1, HMG20B, BSCL2, EIF2B4, EMC7, NDUFA11, JTB, ELMO3, CNPY2, TMEM223, STXBP2, ST14, MLPH, DYNLRB1, SWSAP1, MYL5, ENTPD6, AAMP, CUTA, ACAA1, BCAT2, B3GAT3, SMIM1, PREB, AKR1A1, TEX264, LPAR2, TXN2, HID1, CHID1, CNPY3, OAZ3, TMEM258, WIPI2, THOP1, SEC13, NDUFS8, PYM1, ELOF1, TMEM208, MRPL27, PICK1, CCDC22, OCEL1, MPND, CIB1, INO80C, HSD17B1, GPR108, DNAJB2, SSR4, CORO1B, TSTD1, FBXL8, SNRNP25, HEBP2, WDR45, KLK2, EIPR1, CD320, HDDC3, CLIC1, RABEP2, RABAC1, EPN1, TREX1, LENG9, ACY1, ASCC2, BOLA3, THAP7
